Source: Rummagene, which extracts columns of genes from supplementary tables. Genes are given as human symbols even where the study used another organism, and not in the table's order.

Genes (2449): PIK3R1, BCAM, MDK, ZC3H14, IFT81, UBTF, SECISBP2L, ZNF397, DNAL1, GPD2, DZIP3, ETFA, UBXN4, ARL8A, CABLES1, DCAF5, ZBTB4, ZBTB21, BEX4, DUSP1, PHYH, CAMSAP2, H2AX, CLNS1A, ANXA4, TOP1, KIF20B, MCM3, MOB1A, ITSN2, TAB2, CNOT6, SON, N4BP2, NHERF2, RBBP4, SCP2, PCNA, ZNF503, NSL1, PLEKHG1, EXOSC6, SCAND1, MARCHF7, UBALD2, ARHGAP12, RWDD1, STRBP, FKBP7, BCL7A, ARMCX2, RAD54L2, FRMD4B, TMPO, TOPORS, LRATD2, PUM1, THYN1, ZFTRAF1, ADD1, UBP1, GLYR1, ACTR3, SDF2L1, DNMT1, SNRNP70, PTMA, ATP6V0E2, PRRC1, SAR1A, AGER, GPCPD1, TSPAN12, CEP41, USP40, CCDC14, ZHX1, KRABD5, SRPK2, NUB1, CPSF7, CDK2AP2, RBM22, RPL26L1, CCDC186, PRR36, MEAF6, TUBA1B, KREMEN1, ZFYVE21, IMMP1L, LRRC57, CEP295, PTPN12, TXNDC17, OGA, MRPL57, SRSF8, COA5, PLS1, MRPL42, DTNBP1, UBE2D1, PJA2, TNPO1, SEPTIN10, CHD3, TAF12, SLC11A2, ATP9A, JPH1, ATR, SLC29A4, NDUFS8, AASDHPPT, ZNF680, SF3A2, PRKCZ, ZMYND8, TUBA1A, BRI3BP, DENND2B, CCS, EDNRA, CLASP2, NR2F2, AGO1, ABCC5, TBC1D16, IRGQ, GPC6, VPS35, YPEL3, ZNF518A, CBLB, RBM39, ZMAT3, EIF4A2, MGRN1, NUP133, IRX3, CSNK2A1, SRSF1, TMTC4, C12orf76, LAMC2, STMN1, ACTR10, AFF4, PLAAT4, ASPSCR1, NREP, SRSF5, UGDH, SNF8, EXOC5, YOD1, SMAD2, TMEM9B, IGF2BP1, TPGS2, SNRPG, ROR1, SDCBP, AKAP1, ZKSCAN1, TRAPPC1, ARIH2, ULK1, PLK2, CRK, ADAT1, DYNLRB1, VIL1, GALNT11, RNASEH2B, SPG7, ATF7, GATAD1, PRR15L, TNFRSF10B, CASP4, CBL, POLR2K, FKBP1B, GASK1B, UBLCP1, LSM8, AKAP13, WASL, DNAJA2, MRPL50, BASP1, ARRDC3, PLAAT2, TTC39A, NASP, FRAS1, ZNF146, DCTPP1, DAZAP2, EVL, CHD4, DTX4, SECISBP2, SYNRG, IPO9, PKIA, CD276, TRIM8, TRIAP1, ARID5B, SNX5, SLC7A8, BAG1, RRM2B, SMARCAD1, GLCCI1, ERP29, IFT43, UBE2T, MBIP, TMSB4X, UCP2, SATB1, SEPHS1, LYPD6B, BUB3, YPEL5, KIF5B, RGS12, AKR7A2, MED1, SELENOW, CCDC88A, NTHL1, MAPKAPK2, SRSF11, BRD4, GGNBP2, RHOBTB2, PRCC, ABHD11, SPIRE1, ZNF326, EID1, EPB41L5, POGZ, SETX, HNRNPL, HSBP1, RMND5A, RASSF3, HIPK1, FCGRT, CERS6, FOLR1, FTH1, PTK2, PDS5B, GGTLC1, S100A13, ATF7IP, TMEM179B, CRIP1, TSPAN13, KLF9, RGL2, CENPX, DTX3L, PRPF19, GOSR1, SLC49A4, RCAN1, SAT2, EXOC7, RCBTB1, ATP13A4, SHROOM3, LAP3, CCDC82, TCEAL9, RBSN, ECI2, USP12, TMA7, NPTX1, HSD17B11, RIDA, NDUFS6, TMEM47, MAP1LC3A, CPE, GNG5, LAMTOR3, UQCR11, LYPLAL1, HNRNPF, FAM133B, THOC2, MAPRE1, BOD1L1, PWWP3B, EXOC4, RAB9A, TMEM184C, KIF9, PCM1, HIC2, RRM1, UBE2I, CALM3, DCAF8, TCOF1, DIS3, ADRB1, PCGF2, VCAN, COMMD6, MAF1, DDX5, ARMCX1, ACADVL, CAV2, ADAR, GTF2H5, CHST11, KLHL23, NDUFA2, PMVK, NUMA1, AMD1, WDR83OS, SREK1, SORT1, SAMD4B, MAP1A, KDM5C, NCOA7, TCEA2, RNFT1, RFC4, LSM7, ATP6V0D1, ZNF32, RAB7A, DGUOK, EFCAB14, MEF2A, PPP1CB, RFC2, CNOT1, APEX1, CDC42, SMARCA4, IDH1, STARD10, SNRPE, KIFC1, DHX29, SETMAR, DCTN5, FBXO21, MAST4, DSTN, DDX21, MAD2L1, IP6K2, ARPP19, PNRC2, NOP56, IFT22, BCL6, METTL9, HMG20B, ACSL1, TRMT1L, REV3L, KATNBL1, PLEKHO1, PHF20L1, COL2A1, TCIM, TAF15, OSGEP, MLPH, RCOR1, NDST1, RALGAPA1, ZNF664, RMI2, MLLT11, RREB1, DNASE2, SEPTIN9, PAXBP1, PIGK, CHMP1B, DHRS7B, BAX, HSD17B14, SPATA20, REC8, GET1, SLC44A1, MYLIP, BAZ1A, RAB1B, SFTPC, ARF5, SRSF6, ZNF117, GLUD1, CITED4, BRD8, AKIRIN1, PPP1R12B, ARID2, WDR82, KIF22, RPA2, SEMA3A, GRHL1, ARGLU1, CEP95, HEATR5A, PAQR3, SFT2D2, SPPL2B, S1PR3, STAM2, MTF2, RBM15B, H2AC20, GOLGA3, SACM1L, SMAD4, PHKB, TRIM56, DDX3X, COMT, SNX18, U2SURP, PHYHD1, PIN4, PUF60, UBE2G2, WWC1, ATF3, GRK5, PLEKHA3, GSTP1, N4BP2L2, ARID3A, TFRC, GSAP, C6orf62, OTUD4, ARL6IP1, RAB31, PURA, MARVELD2, ZNF608, USP13, HNRNPM, CASD1, GTF3C6, KLF13, ZDHHC7, MEX3A, C2orf68, CHURC1, TMEM144, VPS28, KHDRBS2, PTPRK, SLC43A2, MIMS2, WDFY2, CSE1L, MIDEAS, PGGT1B, PYGO1, PIAS1, MARK2, ZFP91, CCDC12, NPTN, MYO1B, TGFB2, NUP62, MAP1B, HMGN1, HOOK1, ARL5B, FARP1, BKGD, CFAP298, BLOC1S6, IFT57, MAGOH, FAM111A, KLHDC2, REST, PPP2R5A, SNRPN, CMTM8, SESN3, SEPTIN8, TTF1, SLC25A39, ZC3H8, YPEL2, ROCK2, TSR2, AP1S1, STK17B, PBXIP1, RAB12, ILF2, TBCA, PGM2L1, BBX, SMC3, SCOC, ETFRF1, WRN, RIGI, NDUFS1, MYEF2, CENPK, VEZT, TOX4, STX19, RBMX, USP38, ZSWIM8, VPS13D, GABARAPL2, CCDC6, DAXX, SNRPD1, MSN, HSPE1, RNF13, SLC12A2, PDCD4, RASSF9, TIMELESS, PXMP4, SOX11, ID4, PINK1, CAPRIN1, SORCS2, CNP, ZNF618, HNRNPUL1, DAPP1, HMGN2, LIN7C, SNTB1, ALDH2, SDSL, MANSC1, WBP11, LRIG1, ATP6V1F, PA2G4, MAP4K4, MAGED2, CNPY2, TMEM132A, POLR2F, HACD3, BRCA2, GUSB, TLE3, DYNLT1, PITPNM2, GART, KLHL24, CDK11B, KIF3A, SLC30A1, CHN1, NUDC, SFTPB, OAT, RC3H2, FGD6, RAB22A, FYTTD1, MCM4, EPAS1, GLRX5, FAM76B, CFL1, FKBP3, PBDC1, VMP1, PTRH1, SKIL, ACOX1, SMARCA1, TST, MYCL, WTAP, CEP162, CHMP2B, KIF3B, UBN1, TSSC4, C1orf198, PAK1IP1, AP1AR, XRN2, SPSB2, RCN2, PKD2, MEGF8, CCDC125, ATP1B3, ANTXR2, SNX2, AARD, SCRIB, RNF20, ATP6V1G1, EFS, PPDPF, SAFB2, RLIM, NCAPD3, ACOT13, ISG15, RARB, PIBF1, KIAA1217, TRIM2, REV1, ERH, SKP1, NUDT3, H1-4, EIF1B, ALKAL1, DDX46, SPAG9, PHACTR2, ANXA7, IL17RE, NUP107, SDHC, TSEN15, TTYH3, ABHD2, RPF1, RAB17, YES1, PNRC1, GPBP1, EVA1A, TNS1, CHMP3, XPC, NBEAL2, CCNQ, TRA2A, SDC1, CLCN5, PSME2, ARAP2, TMEM64, PDGFA, NSD2, HINT3, GGCT, MDM4, SELENOH, ABCG2, FAM168B, KRAS, EXOSC4, PTEN, PI4K2B, SETD5, KLF6, TIMMDC1, RBM5, SRP14, EIF1AY, PERP, AOPEP, CTXN1, ATXN7L3B, PRPF38A, ITGAV, JAG1, JUN, SYTL1, CCT7, EGFR, DUSP16, ACADM, TRAF4, POGK, GSTM4, UTP14C, DMWD, TENT5A, UBTD2, BCOR, PTX3, ISCU, KNOP1, UVSSA, WDR19, DBT, GDE1, DAPK2, NT5C2, CDKN1B, ZNF445, ACTN1, PACS2, TMEM59, SERINC5, RTL10, BECN1, HCFC1, BPHL, TDG, NECAB3, SINHCAF, NCOR2, H2AJ, TMPRSS2, PTP4A1, CBX4, SUMO2, RXRA, RPS6KB1, SYF2, CHP1, DYNC2I2, RANBP2, C16orf89, UQCR10, NET1, TAGLN2, CHEK1, GOLGA8A, PSMD4, CFAP68, KHSRP, ERI3, GNL2, DOCK4, TRIM24, SEPHS2, RBM41, CAPZA2, HSPA4, GKAP1, PANK1, ASH1L, LAMP2, CTNNBIP1, OFD1, ANAPC13, SVBP, TRIM37, BLOC1S2, PNKD, SUPT6H, DUS1L, PELO, PARD6B, CAB39, VGLL4, LPP, BRD3, SAT1, B2M, ING4, CBX6, GPATCH2L, MPHOSPH8, LYPLA2, ARID4B, ADAMTSL1, KCTD20, NSD1, GSE1, CRACR2B, ARFGAP2, BRK1, TLK2, SMIM14, CD24, SF1, OSBPL9, CAVIN2, PARL, ABI1, JMY, MAGI1, SPA17, SMARCE1, PEX13, LASP1, RIN2, UQCRFS1, FAM91A1, DDAH1, UBE2E1, PIK3R3, TUBG1, ITPRID2, FAM89B, OAZ2, MT-ND2, FAM171B, IGFBP2, HAT1, CAMTA1, LRRCC1, THUMPD1, ACIN1, GPM6A, ZC3H12C, RBM6, DENND3, DNAJC4, ZFP42, CSTF2T, GCC2, SHISA5, LAMP1, RAB25, YME1L1, ARID4A, SNX13, TTC3, HSDL2, FAM229B, MRFAP1L1, KHDRBS1, LAMA3, NUDT7, KLHL9, TOP2B, ANKRD40, DYRK1B, TCAF1, ANXA2, GNAQ, SENP7, VAMP3, IVD, BPTF, DCUN1D3, TEX9, PSMD1, CCAR1, MICOS10, PCMTD1, ANKRD26, NAP1L4, PSD3, ATXN3, RDH10, KIAA1549, LIMS1, STAT6, UBE2B, NOP10, CREBBP, TSLIG3B, USP46, RALY, PSENEN, RAP2C, IFT20, MLLT6, ZNF652, PDIA4, PIGQ, LRBA, GSK3B, MOSPD3, USP33, ROBO1, KPNA6, CRBN, HOMER3, RBM33, ABCA1, CXXC5, RAP1B, ZC3H18, CHD7, S100A14, PLXNA1, FAM184A, ZMYM2, H2AZ2, RAP1GAP2, HDAC2, UPK2, HMGN3, TMEM230, TSN, MGME1, DDHD1, ZSWIM7, E2F3, BTG3, NCOA1, TNKS2, TFAP2B, MTR, PSME1, STAG2, DTD2, EDC3, GRN, SGCB, PFDN2, CFDP1, YY1, NUSAP1, ISYNA1, ADIRF, LPCAT1, DDX52, PPP4C, OSBPL8, FOS, MCL1, RPS6KA5, TUBB, NTN1, KIAA0232, BEX3, SYMPK, MSL1, GATA6, PPIG, LIPH, RPAIN, TMEM170A, CIAO2A, BAZ2A, CERS4, M6PR, UBN2, GPBP1L1, NDUFB3, ABRACL, YIPF4, RBM14, CFHR1, ZNF362, ST3GAL5, ATP2A2, DDX24, FLCN, PNPT1, EPPK1, TRIM23, DHX36, PIM3, POMGNT1, C11orf58, ASAH1, NUBP2, ADGRG1, FUS, EIF5, DOT1L, YEATS4, COX17, CNKSR3, RABGAP1, HES1, DDI2, SULT1A1, ALDH3B1, ENPP4, HPS5, RABGAP1L, DHX9, FBXO22, HERC2, CENPF, PEG10, SLFN5, ZC3HAV1, S100PBP, ARID1A, RNF213, ABCA3, PTMS, IGFBP5, TSFM, RAB27B, SIPA1L1, VPS13C, RNF11, SRSF10, GTF2A1, DYNLT3, KIF1C, MBTD1, KPNA3, PRKG2, SUMF2, LUC7L, ATAD2B, FBXL5, ATP6V1B2, MBTPS1, CEP97, SNN, CD99, GULP1, NEDD4L, RBM12, NONO, ID3, CHD8, NUMB, RAB40B, IRX2, ICMT, IMPACT, HNRNPH2, THRAP3, DTWD1, HNRNPA1, NPAT, TPM4, PPP1R3B, SBK1, RNASE1, ATP1B1, IQCE, FNBP1L, CACUL1, CPSF6, PAIP2, PAXX, PARG, SH3BP4, LMNB2, ENY2, CIB1, ZDHHC4, CYP1B1, BTF3L4, FZD5, PLEKHM3, GINS2, MIF4GD, TCF3, FABP5, DLC1, HSPA8, APOOL, MARCHF2, MRPL20, UBE2C, TSPYL1, CEP57, BICD2, RAB5C, PPM1A, GLS, KAT6A, ACSS1, UBE2Q2, CSRP1, ANAPC5, CTSB, BCAS2, ENAH, RAB18, VIM, RHBDD2, RBM47, TSPYL4, ZNF516, ZNF24, LYPLA1, SLC35D4, PPP3CA, ZNF207, OCIAD2, POLR2G, KIDINS220, MED4, NALF1, USP11, IFT88, KDM6B, LAMTOR1, GOLGA7, NOP58, CDC40, ATAD1, GTF2H3, PITPNA, FRMD4A, ZFP36L2, CCDC66, CXCL3, PTPN21, KDM1A, KIFBP, NHLRC3, AGR3, UNC13B, CLTA, RAPGEF5, BEX2, FAM76A, ZNF714, PDE3B, ELF3, RHOB, CTCF, CARMIL1, RELL1, VPS53, EWSR1, SMARCC1, SPPL3, AAGAB, NECTIN3, CLTC, SUZ12, CCND3, FAM167A, CACFD1, RANGRF, TSTD1, H3-3A, CORO2A, MYO1D, SF3B1, ARPIN, TOM1L2, TNPO2, UBE2G1, CTNNB1, BTG1, RAB14, TOB2, IFNGR1, WDR48, SCAI, LRRC45, EHMT2, VPS72, AZIN1, TCEAL4, CUEDC2, ERBIN, TOX, PLEKHJ1, PLS3, DDX17, NDUFA3, GPR39, NDUFB4, PABPN1, GON4L, SERF2, PSMD11, DLG3, CNBP, FOSB, NUDT4, WWTR1, MRPL47, BNIP2, ASXL2, ANKRD13A, FRYL, RYK, SH3BP2, SH3KBP1, STS, CIRBP, EFHD2, COX14, CPAP, STT3B, WEE1, SMG1, TRIM13, SELENOK, SRF, ITLN2, PRPF38B, APC, DNM1L, PLEKHA5, PHC2, COMMD7, AKR1C3, SYDE2, USP22, GLB1, MRPS26, AGO2, NXT1, NAGK, PRPF40A, SERTAD3, SFSWAP, PEX5, SQSTM1, YTHDF1, ZNF644, MARF1, VKORC1L1, BTG2, APIP, EMC10, VAMP2, ZBTB41, PET100, FLAD1, ARMC1, SPARC, PURB, TMEM106B, MED30, FREM3, TLE2, ICAM5, COQ4, CLCN3, TTL, MRE11, RFC3, AKR1A1, ATP5F1E, ARMCX3, LDAH, C1orf116, CROT, HNRNPAB, ALCAM, CCP110, NDUFB2, WAC, ZC3H7A, BMP1, MARCKSL1, SMDT1, ZNHIT1, PHC3, PDLIM7, PCDH9, CCR1, PLAGL2, MRPS25, CSTB, PHF5A, AHR, MS4A15, RBBP8, ENTREP1, BCLAF1, SAFB, RIIAD1, ATM, CDK4, ARIH1, MATCAP2, ASPM, STAT1, CBR4, RB1CC1, SSX2IP, CYP4B1, PTPN4, ZNF609, DYNC1I2, WIPI2, GM2A, PSMB8, MAPK1IP1L, CIMAP3, MAGT1, RCC2, PPP6R3, DECR1, DIP2C, TMX4, FRAT2, ZFP36L1, WAPL, TMC5, ELOVL5, RNF145, IGFBP7, FILIP1L, EGR1, YWHAB, HMGB2, SCAF8, COQ7, MRPS31, CENPQ, TERF2IP, SOX2, MKLN1, FNIP2, CXCL2, CHMP5, STARD7, BRAF, SEMA3E, TFAM, KDM5A, ENSA, NEK7, PEX26, PPP1R9A, ITGB6, MPHOSPH9, RAB5A, TEAD2, NUDT9, ZFAND6, MARCHF9, ZFR, NSD3, ACTR1A, GSN, SMIM29, CAMKK2, RAB11FIP4, LNX2, VPS45, ALAS1, ICE1, RBM15, ZNF704, UROS, CHD6, GPRC5C, SNAPC5, E2F1, HSPA9, NMRAL1, AKR1C1, GNPDA1, APH1A, HIPK2, MED13L, CDH2, UBL5, PTPRF, DGLUCY, SBNO1, EHMT1, MAT2A, DMD, UBXN1, WNK1, UBQLN1, CAPZA1, ZC3H13, PAK1, MGA, POLD3, IFITM3, JOSD1, CTNND1, TM7SF3, TRIM25, ARSD, VPS37B, NR1D2, EZH2, GATAD2B, ARHGEF2, TSC22D1, SARAF, PSMC2, NUP160, MFSD2A, BRD7, FOXP1, MORF4L1, NUP98, TMCC1, TARDBP, ACTR2, ARFIP1, NCBP3, CCN2, WASF3, TCEAL8, REEP3, ETFB, CBY1, PARP9, ARF3, ICE2, EFR3B, SOS2, MYO5C, AMOTL1, TMT1A, SLC39A3, MIS18BP1, KDM4A, ING3, PRDM5, PITHD1, BTC, CPLANE1, NUCKS1, OARD1, KRR1, ZWILCH, ERBB2, CAMSAP1, SHH, CHD2, CIRSR, NDFIP1, ARHGEF12, LSM4, SNRPF, TMEM147, MYCN, PPP2R3A, EIF4E, PHF3, TRIR, DHX15, ZNF431, BDH2, FGFR2, MRTFB, SFTPD, LSM2, SLC39A6, PELI1, GSTA4, CUL5, BRIX1, HNRNPA0, ILF3, ADNP, CPSF2, MXD1, RO60, N4BP1, LGALS3BP, RAD21, HELLS, WDR6, FIS1, ERVK3-1, SERINC1, LMO4, TRIP12, SMC4, NDUFA13, MPHOSPH10, LBH, MFAP1, ANKRD29, TIPARP, PRDX2, MPC1, GAPVD1, NHLRC2, ANKS1A, ATG101, BCR, MRPL41, LURAP1L, SCIN, ICAM4, RPL7L1, CELF1, KCTD12, WWC2, POU2F1, ZNF121, RSBN1L, TNRC6B, SHTN1, LDHB, FMC1, MTOR, ZC2HC1A, LETM1, TRIM28, FNDC3B, ATP6V1H, SSNA1, ATP5PF, TSPYL2, NSG1, ZDHHC16, EHBP1, TAF11, MKNK2, CDC42SE1, VRK1, NAT1, PUM2, SLK, PRSS23, FOXP4, GET3, MIA3, SAP18, FDXR, VPS4B, MARK3, DNAAF2, EIF4EBP2, ANKRD17, DHX30, NAA20, SMARCA5, INIP, ARRB1, ORC6, CYB561, POLR2B, HNRNPH1, PSPC1, RAB21, TP53INP2, IRS2, NAB2, VAMP8, UFM1, UMAD1, QKI, UBAC1, OSGIN2, VPS26A, NUDT16L1, CD164, FNIP1, TPR, SUDS3, RNF144B, SF3A3, MED13, UBE2H, PARP14, ZCCHC17, MBNL1, DDX27, RNF5, ISOC1, TPRG1L, MAEA, ZBTB10, RTKN2, HECTD4, C12orf57, ZCRB1, PATZ1, URI1, DNAJB6, TARBP1, YWHAZ, PDPR, BAZ1B, ZNF793, PAPOLA, POLR2J, CSTF3, TMEM60, FBXO7, IER2, RRP15, HES4, DCAKD, SIVA1, ARPC1A, FOXA1, WDR26, RBMS3, CHLSN, TMEM256, ATRX, PLEKHB1, YWHAQ, CLSPN, MVB12B, CXCL17, CHTOP, MIB1, MALL, SEC22C, NKX2-1, RNF141, HBP1, ING1, SLC35B1, NOL8, ALDH6A1, TAOK1, DENND1B, FUBP3, FBXO11, NHS, TCEAL1, ATOSA, CBX5, SPIN1, AEN, TECPR2, NDUFA5, NFKBIZ, KLHL20, GALNT13, CNN3, USP1, OPRK1, STX3, EVI5, PMS1, CCDC68, SRSF4, PRP4K, NAA50, FYCO1, YTHDF3, MSH2, SNX1, XIAP, MOB4, ICA1, STOX2, TRAPPC4, CCDC43, NBR1, RERE, IK, HIGD1A, KPNA2, CPM, CIAO2B, IGSF3, BFAR, CUX1, DCP1A, SLC38A9, ATP6V0B, IREB2, ELF2, AHDC1, GK5, ZNF561, NUFIP2, FXYD3, PAFAH1B3, SSBP4, COPS9, SOD3, PHF6, CHAF1A, MACROH2A1, PNP, AUTS2, CDC26, CRLF1, NR6A1, SCGB3A2, GCA, PHTF2, CBX1, SOX4, SNRNP200, EP300, ZNF444, TP53BP1, HMGB3, SIDT2, HSPB1, RSRC2, CRELD2, UBE2R2, MYCBP2, FZD2, PGM1, C18orf32, LITAF, HMGB1, C5orf24, PARP1, CEP170, GIGYF2, LRRFIP2, PFDN5, CDKL5, REL, RASGEF1B, HADHB, UBALD1, RTL6, FOXK1, AKT1, TMEM183A, CHCHD6, IFT27, DGCR2, CLDN18, KDM6A, PPM1L, MLF1, SOWAHC, ELMOD2, PCNP, PRRC2C, TGS1, ABHD17C, PBX1, WDFY1, GLOD4, TSPAN6, MARVELD3, SKAP2, PLCD1, KANSL1, PCLO, SH3BGRL, PDS5A, SRSF2, NECTIN4, AKAP11, SLAIN2, GALNT5, NUDT21, TMEM167A, MXD4, RAB11FIP1, RBM12B, NIBAN1, SP110, MARCHF5, LRRTM1, SRRM1, RESF1, LIN7A, ZMPSTE24, VHL, NIPSNAP2, TRIB1, YIPF3, FBXW11, S100A11, CPSF3, ITPRIP, ANKRD50, SGCE, SEMA3C, RUVBL1, GAK, GNAI2, PLD3, CMTM6, BPNT1, UBE2K, ITM2B, SIK2, COXFA4, VPS36, PDXDC1, GALNT10, KDM3B, TLCD2, FOXA2, RDX, IFRD1, VEPH1, MIS18A, RBM25, STX12, CADPS2, C20orf96, SELENOT, LPIN2, PTGS2, TRAK2, TOX3, KLB, FASTKD5, TMEM80, B3GNT2, MDM2, SOD2, EIF4G2, ZNF638, HOPX, FAM107B, GRAMD1A, RRS1, TMEM50A, MPST, VEGFA, IST1, TRIM71, EPHB4, MTURN, LIMD1, GCNT2, RHOA, CTNND2, TRIM26, CBR1, TRAPPC6A, PBRM1, RALA, NOTCH3, ALAD, ACACA, KRT15, LAMTOR2, RAD51AP1, PPFIBP2, ORMDL3, CFH, PFKFB2, MLXIP, CMC2, SNAP23, C1orf122, G3BP1, NDUFB1, EFNA1, CIT, CSNK1G1, SPATA7, SMC5, BBS4, BCAT2, NR4A1, KLF5, ANKRD6, KHDRBS3, HNRNPA3, TMEM150A, CLN5, EXOC8, CASP8AP2, DCUN1D1, DEK, TIMM8B, MCF2L, CASP6, CXADR, WHR1, HNRNPDL, KLF3, TMEM68, JMJD1C, BOD1, PSME4, KCNS3, RPA3, CHCHD1, COL4A5, MYH9, YTHDC1, PRKAR1A, YTHDF2, ABHD17A, CTDSPL, RNF44, MRPL14, RBM26, DGCR6L, NFATC3, SEC22B, GALNT1, DRC9, PNN, DYNLL2, CRHBP, F11R, SART3, PPP1R15B, RBMS1, CNOT2, MAZ, H1-10, DNAJA1, PAPSS1, TMEM59L, SHOC2, PTAR1, NDUFS5, DCAF7, POP5, TSPAN5, IRF2, HNRNPK, TSC22D4, SANBR, CYB5A, SYNJ2BP, SLC34A2, MYSM1, PCDHB2, COL4A4, CEP70, TLCD1, MSI2, SNRNP40, CYTH2, GNL1, POLR3GL, MRPS21, PLAAT5, TNRC18, PPIL4, TES, TUG1, TNS3, TRMT10C, CAP1, RRP1B, NUDT19, VRK3, USP8, DDX6, EXTL2, SUGP2, TAF9, ABCD3, RECQL, HINT2, MAVS, SMAD5, H4C3, PDCD6, LENG8, DKC1, DCAF11, ESRP1, GFUS, PPP2R5E, KLF7, NEDD9, TP53INP1, PHIP, MYL6, UXS1, IRF2BPL, MCRIP1, IRF2BP2, COA1, RAB5B, COA3, MAP3K13, AKR1C2, MYL9, SIAH1, AHCYL1, SDHAF3, CYLD, CAMK2D, ATRAID, ASF1A, DNMT3A, CAPZB, EFNA4, EGR2, PCMTD2, PSMG3, PLEKHB2, EAPP, UNG, MCCC2, MEGF9, POLR2A, PPP2CB, SHISA2, WDR12, IYD, S100P, MUC1, ATP6V0E1, CHORDC1, FAM13A, HNRNPU, XRCC5, MED23, RPS27L, GPATCH2, HMGN5, TP53, BLTP2, ROGDI, ALYREF, LARP7, PMAIP1, ZFAND5, ATP6V1A, CREB3L2, AKAP7, GDF15, RS1, MAGI3, GTF3C2, USP54, ADGRA3, UPK3B, EPHX2, GTF2I, SNX4, NBDY, RFXANK, ZNF260, CCNB1IP1, TBL1XR1, LUC7L3, WDR73, SYP, ATOX1, AHI1, SRP9, APP, CDKN1C, PTP4A2, C1D, TIA1, ENDOD1, PRRC2A, NEMF, PDCL3, CASP3, TADA3, AASS, COX6C, FZD8, CNN2, SRA1, RBM23, UBXN7, RAD1, SPRED1, KIF1B, FDX1, PRRC2B, WDR1, CCNL1, DDX42, MON2, ADGRL2, AHCYL2, NAPRT, CD59, UHMK1, PLXNB1, TOB1, IFT74, SLC71A2, KIAA1143, ARHGAP31, C1orf21, NSMCE4A, PKDCC, EPB41L3, PAIP1, NCBP2, CCDC112, SEC11C, FAM53C, BAZ2B, UBQLN4, SMC1A, TMEM33, CREBRF, TAPBP, PCOLCE, NFATC2IP, DESI2, C9orf72, SRRT, TULP4, HSD17B10, EYA4, LIG1, BBLN, CYP1A1, QSER1, CGNL1, PRDX3, NETO2, KPNA1, SESN1, PTBP1, PPP2R1B, NAE1, SOCS4, SSBP2, GMNN, RSF1, SLC30A7, EIF2AK2, SULF1, RSRC1, GAA, TAGLN, SPRY2, ZNF711, CHST10, SETD2, TBC1D9, HSD17B4, MICAL1, RAB11B, SESTD1, DUT, MINDY2, DIPK1A, SCPEP1, PAWR, RSU1, SENP6, ZRANB2, ZFP36, CNOT6L, ZBTB40, TPBG, PPP4R3A, ELAVL1, PBX3, IDH2, TBC1D5, XPO1, DNAAF9, NME3, SPNS2, LTV1, DSN1, ATP6AP2, SPCS3, SOD1, LAMTOR5, AKAP8L, LGALS3, KATNAL1, TOP2A, ANOS1, STAU2, AQP4, SSR2, GATC, MFN2, MAP1LC3B, BRD1, ERBB3, DYNLT2B, MCM7, ZWINT, SFPQ, STAT2, FAM174B, DCAF12, HNRNPH3, ASNSD1, NBL1, KIF23, KRCC1, CYP2B6, LARP4B, MRPL34, SDCCAG8, FAR1, FOXC1, AK3, LRRC8B, MLLT3, RPIA, COPS2, MORN2, RNF38, HPCAL1, AGRN, BPGM, CEBPZ, COX7B, RC3H1, CKAP2, PTPA, EFNB2, BMPR2, USP47, TPP1, SWAP70, CEACAM6, FREM2, SLC39A8, ZBED3, HP1BP3, CTSO, ZNF281, LUC7L2, RFC1, UBAP2L, STAT3, MECOM, CDC123, NMT1, CELSR1, YLPM1, CEP78, NIPBL, LARGE2, TBC1D2, GUCD1, PSIP1, ZDHHC21, BSDC1, RANBP1, TMEM50B, CENPU, N4BP2L1, CHMP4B, AGAP3, LSG1, STX16, MAGEF1, ACYP2, NCOR1, HMGXB4, CCAR2, PRKACB, KIF18A, SERINC2, BROX, COMMD2, ITPR3, ARL4C, TFF3, CYBA, GLUL, HDGFL3, SUPT16H, FBXW2, ITGAE, HYOU1, SS18, HNRNPA2B1, RBBP7, RPS6KA3, CBFA2T2, UBE2W, JUNB, LMBRD1, TMEM63B, DNAJC8, PLXNB2, PCNX4, RGS2, JUND, APOE, CYSTM1, PPP1R11, RBM28, TMEM219, SH3BGRL2, EIF5B, DAPK3, COTL1, GSPT1, HERC1, ARPC5L, GSTM5, LRPAP1, GJA1, SNRPD3, ZNF428, TTC39C, LRRC58, C9orf78, ZNF451, RP1, TMEM14A, LPCAT3, PPP1R14C, HTATSF1, PRKAG1, LMNB1, SPTSSB, PPIL1, C14orf132, CENPC, EPHA7, SLC6A4, ZNHIT6, PYURF, DHFR, HNRNPD, NDUFB5, RTF1, PEBP1, CNOT3, PCF11, H2AZ1, SRSF3, PTCD3, DYNC1LI2, LSM5, RHOQ, B4GALT5, NISCH, GNA11, CRLS1, ARID1B, FAIM, SCAF4, SPTBN1, RB1, SENP2, CXXC1, DDB1, RABGGTB, ACTL6A, MGAT4B, SEMA3B, SLC40A1, FAM32A, PTPN13, UBB, E2F5, IER3IP1, HSPH1, PPP2R5C, CKS2, TMC4, CIP2A, CYP1A2, ATAD2, CENPB, TRA2B, SELENBP1, CKAP4, ATAD5, SPHK2, MORF4L2, LARS1, ZNF189, CSNK1A1, C1orf35, ST6GAL1, CKAP5, PGPEP1, MAT2B, USF2, YKT6, TCF12, CBX3, NFE2L2, DDX10, PTBP2, NCBP2AS2, MICAL2, NICOL1, H3-3B, CCND2, DMAC1, HACD4, GAB1, ANTXR1, SMC6, NINJ1, CERT1, GTPBP4, GTF3C1, SSBP3, CD47, BACH1, CSNK1G2, STRAP, PRKAB1, GPC1, PRPS1, TIGAR, NDUFB6, FZD3, TRIM33, SDC4, SEM1, SRSF7, PHF14, ZNF827, DOP1B, HDGF, PHACTR1, PHACTR4, MAML2, ATE1, TMEM165, CETN2, HNRNPLL, UPF3B, AGO3, ORMDL1, AAMDC, MAP9, LAPTM4A, SH3BGRL3, PLAAT3, R3HDM2, SNX27, PLCE1, STMP1, SUMO1, TFDP2, MCOLN3, PPP2CA, NCKAP5, CST3, TAOK2, MFSD6, CALM1, SMIM30, CASP2, ISG20L2, CDKN2B, SMARCD1, EML4, ATXN2, LRP6, ZBED5, EPM2AIP1, FEN1
Column: NIHMS1988776-supplement-Table_S2.xlsx-Fig_6_-_iAT1s_vs_iAT1-YAP5SA-Unnamed_6

Genes (1020): CST6, HCFC1R1, SUSD1, SMAD3, HERC3, SCARB1, GLRX, PPP1R14B, MFSD12, IRS1, EIF3L, MSMO1, NCLN, TTC9, UCHL1, EPN2, SPATS2L, RBMS2, DDT, MCFD2, PLIN2, BCAT1, MCRIP2, TMED5, HSD17B12, PTTG1, CEMIP2, LGALS1, RNH1, CERCAM, CITED2, MALT1, UBE2Q1, CCDC126, DHRS3, MID1, MRPL23, CCDC80, ADH5, WIF1, PPP1R13L, VSIR, FYN, UQCC3, TUBB6, B3GNT4, CLDN7, TKT, BAIAP2, FXR1, NOB1, AK2, CELSR2, SYDE1, RNF41, PDGFC, RNF208, INSIG1, TACC1, DAB2, RPS10, CDH3, SEC14L1, BMP4, KCTD9, SLC35A3, UTRN, MYO5B, LDHA, METTL26, NEK6, SEC61G, PHLDB2, RAB30, IFI6, RASSF5, LACTB2, TPRN, PLXND1, TM9SF4, G6PD, HOMER1, PON2, MFHAS1, ANG, SLC2A1, UBE2J1, RAB32, ANKZF1, COL4A1, TMEM41A, ARHGAP28, MT-CO2, HGS, GCNT1, STAM, RPL13A, OLA1, PRAG1, ASPH, HDHD5, RPL37, CLSTN1, TLCD3A, VSNL1, ADORA2B, ARL10, C12orf75, RPLP0, TM4SF1, MEA1, SEMA4G, SLC2A3, ADGRF5, RHOD, TXNRD2, WSB1, CKB, CTTN, ANKLE2, ABCA7, HK1, HLA-A, RIC1, SH2D4A, RPL7, CRYBB2, ITGB4, PXN, TTC7A, RBM3, DCBLD1, GOPC, OPA1, BCL2L1, RHOBTB3, FAM3C, S100A2, LOXL2, SMAP2, CALD1, SH3BP5, GTF3A, SUCO, SLC16A7, PPP1R14A, SMAP1, AJUBA, DAGLB, PDK1, ADISSP, PRELID1, SLC35E1, SNX8, TMEM139, RPL17, NANS, SP5, HACL2, SCNN1A, SGPP2, GALE, GFRA1, PDIA6, HAX1, NABP1, DUSP14, NACA, ABCA8, TIMM50, MIEF2, CAPN6, PFKP, CCND1, EPDR1, LOX, GAN, TPD52, LGALSL, ENO2, ABCC4, MIMS1, LMAN1, PRKAG2, PSMA2, EZR, HSBP1L1, SLC25A23, ISG20, ARHGAP45, SERPINB8, TBC1D4, CTSZ, PEX11A, TOMM20, FRY, B4GALT1, KRT17, RIOK3, NDUFC1, MRPL54, RPS18, RASAL2, PYGL, LUM, SV2A, STK24, AP1S2, BMPR1B, TSEN34, HS6ST2, CFAP97, SLC25A1, TDRD10, ACSL4, SPAG4, ACLY, PSAT1, MITF, NOL3, HPRT1, NSDHL, KCNE3, CHPF, RPS11, ATP11A, TJP1, MISP, KAT14, PUSL1, TMEM87A, CYBRD1, ADPRS, CREB3L1, ERO1A, RPL27, NOC3L, SSR3, GAPDH, MATN3, DTD1, SLC12A4, NQO1, SLC7A5, MAP2K1, JTB, QSOX1, RPL10, CDC42EP2, TPM3, IMPDH2, HIBADH, PTPN1, LEPR, ACSL3, SLC25A3, OSR2, WDR54, BNIP3, COL5A2, RPL28, CLIP4, EDIL3, MPI, DSC2, RPS29, IL36RN, BMP5, CPQ, SHC1, MTCL1, RPL36AL, PGRMC2, PDLIM2, SH3RF1, ACO1, C8orf58, NTM, RPL12, FANCB, DEGS2, ASAP2, SMS, RSL24D1, EVA1B, TINAGL1, INF2, WDR45B, AP2B1, RAB15, MUC15, JADE1, CAMTA2, MBOAT2, TPST2, ARHGEF28, CRABP2, ANO10, CCDC148, SUGCT, MYDGF, ENPEP, CCNG1, PKN1, ARHGAP29, ARHGAP23, REEP1, POLR2H, SORBS3, GBE1, NOXO1, PGM5, AKAP12, FADS3, ACAT2, FAM174C, ATRN, RPL9, AREG, FTSJ1, KIFC3, HACD1, LACTB, CTBP2, ANXA5, RPL18A, SLCO4C1, TMPRSS13, TMEM255A, MAB21L4, SERPINB1, POFUT4, BTF3, PDE7A, ZNF511, DEF8, SCD, FAM216A, TSC22D3, RPL3, IARS2, ALKBH7, POLR3D, MAN1A2, PKP3, RFTN1, ABCC1, FJX1, CDS1, RPS8, KCMF1, PREP, MTDH, PPP1R7, BCKDK, FOSL2, SDR16C5, RRAS2, TIMP2, RACK1, MXRA7, CD81, TET1, RPL32, LAMB1, EFNA5, GALNT18, UBE2E3, PDHA1, TBL2, RPS7, EIF4H, RPL4, TMEM45A, EBP, F3, SCRN1, RPL6, OPTN, CMIP, GPR155, MRPL32, PXDN, MRPS6, RHOF, SPSB1, SLAMF7, OGFRL1, FKBP11, TNIK, PACSIN3, CSRNP1, VDAC1, KRT80, GADD45B, TCF7L2, ENOSF1, AHNAK, TMEM125, SMYD2, SEH1L, SFTA2, RAP2A, TSPAN4, ELOVL6, PRELID2, EIF3D, WASF1, ETS2, RGCC, CALM2, DOCK9, ARLN, MAP7D3, ACOT9, VSTM2L, CDC42EP3, CAPNS1, GYS1, PALS1, RAB20, NEXN, PLP2, COL4A2, PHLPP2, RPL36, ABHD8, CCSAP, LIPG, EGLN1, FBLN1, ANXA3, PNPLA3, LAD1, NOP53, MSLN, TMEM120B, PFKL, DKK1, EIF2AK4, AGTPBP1, TACSTD2, SLC7A1, SUCLG2, FBN1, PLAGL1, FLOT1, PLEKHA2, TBC1D12, PACS1, EHD1, RPS3A, NOL7, GRSF1, STK32B, CAST, RPL35, DIPK2A, TMEM184A, MTHFD1L, DARS1, ANKRD1, MAN1A1, KLC3, DNAJC6, CLDN1, PLEC, KRTCAP3, KDELR2, TENT5B, CDK6, LRIF1, RNF19A, SLX9, ARHGDIB, SLC3A2, IL18, SNX25, LNPK, CANX, HSP90B1, CDH1, ATP2C1, AHCY, PLOD1, BNIP3L, NDUFB8, EEF1B2, VDAC2, TACC2, PCYOX1, INHBB, PHACTR3, SRGAP1, YAP1, SHMT2, RPL5, FLII, DSG2, MAOA, PTPN14, MGAT1, AKTIP, TARS3, XAGE2, BDNF, PHLDA2, STXBP6, ITPR2, DSP, PRSS22, PGK1, FASN, TBC1D22A, USO1, ABHD12, SSR1, PMP22, FADS2, CCDC107, FDPS, ZNF395, ITSN1, SLC35B4, CRIM1, SCN9A, P4HA1, RPL29, CYTH3, FKBP4, FSTL3, HSPA5, IDS, RPL11, EPHX4, HBEGF, STK26, GCHFR, PPIB, PTTG1IP, TRIB3, FDFT1, ARHGAP42, PAICS, SOCS1, RXYLT1, PLLP, AKR1B1, HMGA1, OSBPL10, SRP72, DUSP6, ZDHHC9, HSD17B7, SQLE, TPI1, EDN3, MARCKS, MRPS15, LMNA, COXFA4L2, ABL2, FIGNL1, GOLM1, USP44, PPL, SLC1A5, PFKFB4, JAK1, DHRS13, NME4, SH2D3A, PHPT1, CPVL, PRDX4, RPL8, TRAP1, NMU, BLVRB, RAPGEF2, SORBS2, FSTL1, SLC6A8, TRAM1, ZNF462, MATN2, UXT, RTN4, BLCAP, EIF3B, EMP1, RNF181, APH1B, KRT19, ARF4, RASL11B, IGF1R, RPS16, LRP1, NCEH1, VAMP5, PLOD2, GREB1L, CDKN2D, AQP3, CSRP2, CAVIN3, DNAH11, KRT7, CAPN2, SEL1L3, ANXA8, JPT1, CDK14, MXI1, PEA15, LRRC8A, MSRB3, HEBP1, CD9, ERMP1, SLC20A2, BAAT, RPS9, RORA, SLC27A6, FAM110C, TARS1, TMX1, EEA1, SLC25A4, DDX41, RPS15A, TMBIM1, P4HA2, OPN3, EXPH5, CTSC, KRT18, OSTC, PTDSS1, KIRREL1, CRYBG1, C19orf33, GFPT1, ALDOC, SRM, RNF115, RPL13, STX2, FKBP1A, EPHA2, AXIN2, ATP2B4, RPS2, RPS27A, RCN1, TNIP1, TBC1D9B, ATF4, P3H2, KISS1, SLC38A2, MYOF, MAP2, UPP1, LUZP1, WFS1, TMUB1, SGMS2, PKIB, CAPG, JMJD6, ZYX, HEG1, HMGCS1, RIMKLA, TNFRSF1A, DPP4, RPS6, FTL, LPGAT1, SLC7A11, RPS3, PRSS8, SLC37A1, WFDC2, RPS24, SLC29A2, COL8A1, KLHL5, EPHA4, ZNF217, MYL11, CYP51A1, PGRMC1, C11orf24, DKK3, PAM, ARL6IP4, AMN, PUS7, DST, RAN, PCBD1, RPL19, RNF24, RPS15, ESYT2, THSD4, KAT6B, SCEL, PROSER2, BICD1, NUAK1, DHCR7, PHF19, FHL2, FLNB, KISS1R, HELZ, IER5, ADAM9, GLIS3, ARL4A, EPHA3, DPYSL2, AKAP9, GALNT6, SPINT2, GADD45GIP1, EEF1D, LLGL2, COBLL1, RPSA, TXNRD1, FN1, PGAM1, CMAS, CISD2, PSORS1C1, BHLHE40, DPCD, SAMD4A, PIH1D1, KRT4, FBXO2, MVD, MBP, OSMR, AP1M2, LPL, RRAGA, NPM1, STC2, RIC8A, SLC4A4, SLC16A3, KIAA0040, HMGCR, TUFT1, FAM162A, CCDC50, CDV3, TMEM25, RNF217, CRB3, P4HB, LAMB3, RNASET2, ACAA2, SLC50A1, MYEOV, NEBL, ADM, GRPEL1, CAVIN1, TNFSF10, ZBED2, HMGA2, PKM, DNAJC1, RPL18, HMSD, FAM89A, VWA1, FSCN1, VASN, GLRX3, PTPRJ, C6orf132, PFKFB3, SAMD5, WTIP, ERG28, MGST1, HDAC7, MYO1E, ACSS2, SPRED2, ATP13A3, CRISPLD1, PCSK9, CHRNB1, CRYBG3, ATP5MG, TMC6, SLC7A6, RPL7A, ENO1, RPL38, MT-CO1, RHPN2, TP53I3, JAG2, TMEM43, RPS12, EIF4B, DAAM2, PABPC4, UNC119, RND3, ENDOG, DHX32, ST3GAL4, DVL1, GPI, PDE4D, EIF2A, RMND1, GNG12, EPB41L2, TBC1D1, SFN, ANXA1, RPS21, LMO7, SCAMP2, RSL1D1, PCYT2, RRAS, MGLL, SEPTIN11, RNF223, NPNT, MMADHC, FBL, ADGRG6, PRKAA2, FUCA2, UGP2, FADS1, TPM1, CLTB, KTN1, NNAT, GTF2A2, TMEM97, CD302, C1GALT1, AGPAT5, MPG, DNAJB9, ANKRD12, RASSF7, RPL14, ANP32B, MZT2A, ETV1, MT-CO3, MSANTD3, EDN1, RBPMS, TK1, PDLIM1, LTC4S, PRDM1, IMPA2, COL18A1, RPL31, LIMS2, CLIC3, PAQR7, MT-ND4, ASAP1, SND1, CRYBG2, HIF1A, LAPTM4B, PTRH2, TRNP1, COL12A1, VLDLR, GLO1, APOC1, AXL, ANKRD37, NCKIPSD, ARHGAP27, EPS8L1, NOSIP, AK4, SDC2, CTIF, GSTO1, KRT8, THOC7, PABPC1, SLC39A1, SLC25A6, TMEM18, PKP4, MT-ND6, RAC3, SMIM3, PPFIBP1, APBB1, SPTBN2, HILPDA, ITGB1BP1, CGN, ARFGEF3, EHD2, MAP2K2, SLC44A2, AGR2, SFXN3, UNC13D, ALDH1L2, SLC16A12, RRBP1, APLP2, EIF4EBP1, TMEM120A, STOM, DDA1, CAMK1D, RPL35A, ELOVL1, PROS1, IGFL2, SNAPC1, SNX24, RIOX2, IMMP2L, CYB5R2, TMED9, TLCD4, MYRF, AIG1, TSPO, PPM1K, CFD, PRELID3B, SORL1, RPS14, RAB4A, HSPG2, TFE3, PXDC1, CYB5R3, IKBIP, TNNT2, SNX9, TGM1, POLE4, CLPTM1L, SPAG1, TGFBR2, SEC61A1, QPRT, XPNPEP1, LRRC1, TECR, FKBP10, MIF, L1TD1, MT1E, TNFRSF12A, SPRY1, ATP6V0A4, C3orf52, NDFIP2, SEPTIN7, CTNNAL1, NIPAL1, PIGS, PARVB, INSIG2, LSS, CDCA7L, EEF2, CCDC85B, VKORC1, TRIP10, CYP2S1, LDLR, MGMT, OLR1, TEAD4, BABAM2, MB21D2, RAB34, RPS5, AMOTL2, ARL6IP5, MGST3, SNTA1, IAH1, LEPROT, MARVELD1, RPLP2, ALPP, TMEM141, PPME1, IGF2BP2, RNF126, STK31, IQCJ-SCHIP1, ELOVL7
Column: NIHMS1988776-supplement-Table_S2.xlsx-Fig_6_-_iAT1s_vs_iAT1-YAP5SA-Unnamed_16

Paper: PMC11147407 (part 3 of 3)
